Gene lists read by software from the paper's tables and supplementary files (Rummagene). Names were converted to human gene symbols, whatever the organism studied; row order is not kept.

Genes (10): CDKN1B AVPR1B TNFRSF11A CXCR3 MMP1 ISG15 SLC4A4 ATG4A NOX1 LEFTY1
Column: nihms-1947526.nxml--Gene_name
Caption: in HBP organoids and 64 DEGs in RBP organoids by minocycline (Fig. 2A and **Table 1**)  The HTN-associated DEGs of RBP vs. HBP repaired by minocycline in the organoids from RBP and HBPTNFRSF11ACDKN1BLEFTY1ATG4AMMP1ISG15NOX1SLC4A4CXCR3AVPR1B

Paper: PMC10785309
